Paper: PMC10166918
Gene lists read by software from the paper's tables and supplementary files (Rummagene). Names were converted to human gene symbols, whatever the organism studied; row order is not kept.

Column: CAM4-12-10123-s002.xls-Supplementary_Table1-Gene
Caption: 7 Thus, a set of 111 genes related to copper metabolism was obtained (Table **S1**)  Table S1  Click here for additional data file
Genes (107): MT1B IL1A BECN1 SCO2 HAMP SNCA SNAI3 AQP1 COX11 SNCG LIPT1 LCAT ANG MT1X ATP7B ATP7A SLC11A2 HEPHL1 FKBP4 MT1M ARF1 CYP1A1 COX19 LACC1 MT1H COX17 SUMF1 PDHA1 F5 AOC3 CCS MT1E SNCB APOA4 CUTA APP PRNP S100A13 ALB STEAP2 ADNP COA6 MT4 ATP5F1D ATOX1 CP ACR LOXL4 SOD3 F8 SLC31A1 MT3 MOXD1 AANAT TFRC ANKRD9 FDX1 ABCB6 NFE2L2 STEAP3 MT1HL1 LOXL3 CCDC22 PRND OR5AR1 SOD1 HSF1 S100A5 SCO1 SLC31A2 GLS TYR DLAT AQP2 LIAS ATP13A2 MTF1 MT1A LOX S100A12 DLD LOXL1 PAM PARK7 GPC1 MAP1LC3A CDKN2A BACE1 TP53 DBH MMGT1 HEPH SORD PDHB COMMD1 MT1F STEAP4 XIAP CUTC P2RX4 CDK1 DCT AOC2 DAXX AOC1 LOXL2 RNF7
